Paper: PMC11118997 (part 4 of 4)
Gene lists read by software from the paper's tables and supplementary files (Rummagene). Names were converted to human gene symbols, whatever the organism studied; row order is not kept.

Column: 12931_2024_2848_MOESM1_ESM.xlsx-Table_S6-Table_S6_The_result_of_MR_analysis_and_sensitivity_analysis_for_DLco_decline
Genes (2448): KCNN3, COL18A1, ITGA1, ACVR2A, F13A1, KCNQ1, SLCO5A1, ORM1, EPHA10, ROCK1, LGALS8, ABCC1, AZIN1, LAG3, GPR183, CA14, F10, CD244, LMAN1, PIK3CD, CCNA2, PGD, PPME1, AKR1A1, MCL1, MANBA, CYP51A1, ABAT, GANAB, IL1R1, ITPR1, IFI30, CD8B, SLC24A1, IL10RB, ANGPTL6, AURKC, PIP4K2C, CACNA2D3, CLCN2, NID1, COL13A1, TUBD1, CYP2U1, LPL, ALOX15, EGLN3, EIF4H, PXDN, LRRN3, CYP26B1, TSPEAR, IKBKE, ERO1A, LTBP2, CYP1B1, NUCB1, SLC6A9, UMPS, AXIN2, TESK2, QDPR, OGA, NID2, CACNA1H, ADRA2A, PDCD1, GP5, HIPK3, IK, MAP3K10, SLC19A1, BTN3A1, DGCR6, BTN3A2, CDK10, BST2, AEBP1, ABCA7, PDGFA, CD177, POLD1, AKT2, COL27A1, ROCK2, PLA2G4B, SEMA4B, CYP24A1, STK10, CASP2, ATM, OCLN, GPX3, LIMK1, ADAM17, FAS, LDLR, TNIK, GALNS, MCHR1, TPO, GPR27, NAE1, STAT5A, KCNH3, GALNT1, SCNN1D, MCOLN2, CSNK1E, LRRC4B, SRPK2, PTGER2, SFN, NOG, MAP3K11, PRKCSH, SLC18A1, SLAMF7, CDK8, HSD17B7, ICOSLG, PAK1, PRKCH, GRM2, TIMP2, DPEP3, RORA, PPT1, KLHL36, KCNC3, DCLK2, FMO4, TUBB2B, IL18BP, FBN1, ALOX12, COMT, ITGA4, NKTR, F2RL1, LDHA, RAB35, ARNT, SLC28A3, CTSH, DHCR7, SULT1A2, FKBP15, NECTIN1, SOD1, CALM3, GSTM3, TCN1, KLHL18, HRH1, EPHX1, GGT1, APOBEC3A, CD4, PPIG, ICAM3, MAPT, SERPINA1, SELL, VIT, GNPTG, S100A8, C1QC, LRP1, CACNA1E, MAP2K3, RYR1, THBS4, MMEL1, TSSK6, PCYOX1, IL17RC, VCAN, HDAC11, YARS1, UGGT1, TAB1, IGSF11, HCK, HLCS, P2RX4, MIF, TAOK3, VPREB1, GRIK1, LGMN, ENDOU, SDR42E1, RXFP2, MGAM, CXCL1, IL4, CR1L, BAMBI, GPR135, ST3GAL4, SIGMAR1, GALNT2, ESM1, IL15, F2RL3, FGF17, CACNB4, GPR162, SIRT1, SIGLEC7, GRK4, DHRS9, PTGES, SLCO3A1, NEK10, XBP1, SLC2A1, LTA4H, PPARG, ITGB2, FCER2, QSOX1, APOBEC3G, CCL28, NAPSA, COQ8B, TXNRD1, HLA-DRA, FBLN2, UQCC3, CLCF1, BTNL8, ITIH4, CBR3, SRC, MYLK4, SULT1A1, GNAS, PTGER4, RAMP3, TLK1, CA11, SLC22A15, CD320, HDGF, ERCC5, C3, COL11A2, KBTBD2, KLHL26, SERPINF2, CHADL, GPR15, HAPLN3, CEL, CNGA1, CAMKK1, CASP7, SLC9A3, TUBB2A, RB1, CRHR2, CSF1R, STK17B, ACE, GNS, MME, SCG5, GPR171, PGLYRP2, PDE3B, CX3CR1, ADAM9, CYSLTR2, PRLR, CASP3, RELT, ATP7B, PPWD1, ANPEP, CACNB3, ADAM8, CDCP1, CSNK2A2, XYLT1, NRP1, CD247, PTPN13, CKLF, KLHL22, PTX3, DMKN, QSOX2, SCPEP1, TRPV2, STK36, KCNJ15, CAMK2G, PTK7, GZMA, PSMA7, CAPZA1, PARM1, FST, IGFBP2, RIPK4, TPH1, IVNS1ABP, ULK3, GFM1, PTGFRN, PIGK, LIPN, DAPK2, VCL, LNPEP, IL24, CAT, KCNA6, TARS1, WNT5B, TULP3, RPS6KL1, ADAMTS5, FPR3, LINGO2, TOP1MT, SLC3A2, FCGR3B, SAE1, SELP, KMO, LAMP3, PLXNB1, TNFRSF9, FCER1A, UHMK1, UGCG, MGST3, ANGPT2, EEF2, CYP11A1, MINPP1, GAPDH, TUBA4A, KLF5, BOLA1, ENPP3, IL18, PDCD1LG2, CCL3L1, GSTK1, CCR10, KCNT1, MMRN1, CAMK1, RARB, CD40, GPX1, ANTXR2, CRTAP, IL7, DCT, VIPR1, NECTIN2, ATP1B3, CAMK4, H6PD, FGFBP2, AQP1, PPIL1, IL4R, TEC, CTSF, KRT18, CYP46A1, PPIA, ABCG1, TNFSF14, IL4I1, CDA, APP, LIPE, LCN2, CTSE, HIPK1, PTPRA, MDM2, PIK3C2A, PLA2G6, ATF1, EBPL, IRAK3, NAXE, CPA3, DDOST, HGF, GPR84, GAK, FUCA1, KCNJ10, IL1B, MITF, FLT1, CSNK1A1, P2RY1, THBS1, KLHL27, PDE8B, CDK6, ABCC10, SPINK2, CD52, PTPN7, TREM1, HTRA1, GRIN3A, KCNH2, ITIH2, OXTR, GGCX, CR1, MMRN2, CAD, GRK7, ANKK1, KDM4C, ERBIN, BICD1, SLC12A4, HCN3, SLC22A5, MARK2, SCD, CCNE1, DDO, HLA-G, MAP4K4, COL9A3, CELA1, PKD2L1, RIPK2, CDKN1A, MPZ, CTSD, ADAMTS8, TTL, ITGB3, PKN3, MASP2, GSS, TNFRSF10C, BMP2K, DNASE1, PDE6H, SLC6A16, WDR1, CILK1, EREG, TUBB4A, ICAM1, SLC7A5, HPD, H3C4, CA8, SLC2A4, MMP11, VN1R1, IL7R, PMEL, H3-3A, PLBD1, RPS6KA4, MAP3K1, CCR6, LTB4R, ASIC3, GREM2, CD14, LYG1, SCGB1C1, TGFB2, YWHAG, SLC22A14, FGFRL1, HLA-A, LILRA1, P2RX6, TF, SULT2B1, SFTPD, DHRS4, PAK6, SLC12A3, LPAR3, CLEC10A, CYP2C8, BRPF3, MUC6, LY86, CACNG6, COXFA4, CXCR6, TNFRSF10D, ATIC, GRIN3B, C6orf120, COL6A2, PTPN11, CATSPER1, SMC3, SFTPB, MR1, SCARB1, GHRL, PDIA3, CSNK1D, CACNA1C, CTSB, RNASE6, PRKCI, PTGFR, FFAR2, RIPK1, PSPN, CEACAM6, PLAU, HKDC1, LILRA3, PROC, CHST13, COL8A2, DPYD, GABBR1, CCL4L1, S1PR2, KBTBD11, ALDH16A1, CD200R1, BMP8A, CD9, GYPA, TYK2, EMID1, MAST2, CD36, TK2, CHUK, DHFR, SERPINF1, MPI, P2RY2, CD5, SLC12A9, PLK1, HSP90AA1, SIGLEC5, COL6A3, ATP2C2, FES, WNT10A, CES4A, LILRB5, NOS3, CD70, HMGB1, BIRC3, UPK3A, CD79B, BLM, MTOR, F12, GFM2, GCK, NEGR1, ABCC3, CD83, PDF, PTGS2, GPR55, ADAMDEC1, DHRS3, TNFRSF14, MPZL3, ALOX5, IL6R, ADORA3, WNK2, HCAR1, BTN3A3, GGT7, CD207, PCOLCE2, CDK20, CCL8, ADH5, BMP1, GPR42, STAT6, KIF11, NUP210, PAM, HIF1A, GPBAR1, CHRFAM7A, REG4, CCNE2, ATP2A2, LILRA4, CYP2R1, PEAK1, FCRL2, TRIB3, PTGIR, STK38, PSMB11, FNTA, CST7, TLR3, GDF10, SQLE, KIR2DL1, CTLA4, ALDH8A1, ALDH1A1, KIR2DL3, IMPDH1, COL5A3, IKBKB, PTPRG, SLC12A2, CDK3, ODC1, CA13, LPAR1, MADCAM1, KISS1R, SRPK1, SRD5A3, CHRNB2, LMTK2, ACRBP, RTN4, HEBP1, FARS2, APOD, TUBA1B, SORD, PTPN2, MTAP, CCNT1, AMPD3, P2RX5, NT5E, FKRP, KLHL9, CD3G, DAGLB, CDK19, FKBP4, FGFR2, CDK15, BACE2, STK11, ROR1, STK25, KLHL35, ROR2, JAM3, TNFRSF10A, CACNA1A, SRGN, ITGB5, DGAT1, IL17RE, CARM1, SERPINB6, TSHR, CELSR2, KIR2DS4, RPN2, LAMC1, DAPK3, SLC22A16, OAS1, FASN, ENPP1, ILK, SMO, MAP3K3, PGGT1B, F2R, CDC42BPA, MFNG, GFOD2, LAP3, MFAP1, FBP1, MCOLN1, RARG, ATRAID, HAGH, FCRL5, VSIR, ADRB1, EFEMP2, PLA2G7, C1QA, VEGFA, SIK2, GPX2, HIPK2, ANXA1, MYLK, P2RY13, LOX, SDC2, NQO1, FOLR2, TMEM9B, KCNK5, EPHA4, SIRT3, SLC22A1, COL10A1, PLA2G12A, FNDC5, DLK1, ACKR1, TULP2, GPR19, TPCN2, NCOR2, CRELD2, S100A9, F7, CDK4, EHMT1, SELENOS, NRBP1, ADAMTS4, PAOX, HLA-DQA2, SNCA, GPLD1, BMP6, AIMP1, CASP9, GABRR2, ATP2B4, NUAK1, FGL2, ALDH9A1, TNFSF8, GFPT1, CSNK1A1L, MAPK3, RNASE3, S1PR5, RET, MFGE8, MMP15, CD48, PCYOX1L, MAP4K2, PIK3CA, TAS1R3, CCN2, TSSK4, CLCN1, SLC4A1, SLC6A6, ABCB4, LTBP4, ENHO, BSG, NLGN2, INHBB, LAIR2, CYP2J2, OLFML2A, KLHL30, C1RL, AGRN, GPR3, CD300LD, GNLY, SELPLG, CDK7, ITGA6, TMED10, ULK2, TAPBPL, OLFM4, IL12RB2, DRAXIN, NCEH1, NUAK2, LAMB2, PTGS1, GALC, SLC12A6, IMPG2, ABI3BP, SERPINB8, CYB5R3, SLC22A4, GAN, NPTX2, MLX, SLC6A20, PCSK6, PLGLB2, DYRK4, CAMK2D, LAMC3, PLIN2, KLHL25, SLCO4C1, CD34, SOAT2, APAF1, PLCG2, H4C12, NEK6, FCGR2C, CTSW, KCNK6, IL20RB, EMILIN2, GLP1R, PIP5K1A, GPR146, RARA, AURKB, MGAT4A, KYNU, GPC1, HPGD, GSTZ1, STK4, CYP21A2, CALCRL, CHIT1, BPI, TXK, GPA33, COL5A1, LIG1, CREG1, CAMKK2, TLR9, KCNN4, UGT8, MAP3K8, CCR9, IFNG, CD69, C5, BOLA3, CSF1, CSNK1G3, DPP9, GPR35, STK40, TNNC1, CDC25B, RYR2, SCGB3A1, GPC2, JAM2, PLA2G2C, PDE4A, IL21R, MMP1, GPR141, JAML, CRISP2, DSTYK, EIF2AK1, CTBS, CDC42, CD226, MUC4, PF4, PROZ, PPIH, ENPP2, FOLR3, CCR8, SIK1, EGFL8, CNP, TTBK2, S100B, NELL2, FLT4, SNAP29, LARS1, FGR, FSTL3, SLCO4A1, BAD, CD33, PARP1, ADHFE1, PI16, RRM1, PRKCD, OMG, MLYCD, CSF2RB, CXCL16, CD300LB, TNFRSF21, DAPK1, IFNAR1, GUCY2C, JAK3, PEPD, MARK4, CD8A, CISD1, KLHL12, MC1R, PIN1, PDE4D, DHRS1, HTRA3, GPR25, ABCA3, PI3, THBS2, TM2D1, SPOCK2, NR6A1, TLR4, FFAR4, SCP2, CHRNE, PPIB, BRSK2, NEK7, NEK9, TFPI, CELSR1, PLA2G4A, COL7A1, CD22, KCNQ5, HSP90B1, H1-4, KSR1, DEFA3, SPON2, CXCR1, ATP1B2, PSEN2, IL10, IFIT1, TUBA1C, KALRN, CD1B, IL23A, AKR1B1, OBSCN, POLB, TUBA1A, SPN, EPHB1, GDF9, F5, LRRC17, MVD, ESR1, BMPR2, TG, PTK2B, MANF, SIGLEC12, PROK2, SLC5A9, ERAP1, FLT3, CXCR2, PTAFR, CCR5, PODN, NUCB2, CAPN1, HSPA1B, PNP, SMPD2, RANBP2, LYPD5, MAP3K13, PRSS22, LAMB3, GLIPR1L1, MAPK8, NMUR1, SLC1A3, CA6, STK32C, F11R, PIK3CB, P2RY14, DHRS4L2, RCE1, EDAR, SFRP2, POLE, PRCP, ERBB3, LAIR1, ITLN1, PPARA, IL18R1, CD1D, TBXAS1, PRKCB, CST3, KLHL23, HILPDA, NMB, NMT1, PPAT, PRRT3, ITM2B, SHISA2, H4C8, GFER, APOL1, PRKCE, AGPAT2, CALU, PMP22, FCAR, NTSR1, PPIL6, ELOVL6, EFNA1, SIRPG, TUBB1, MAPK11, ENTPD1, TRIO, SPINT1, FCRL1, TNFSF4, CHSY1, CCL4L2, CYP27A1, ADGRE3, MPO, EIF4E, DHFR2, SLC1A7, ADM2, PPIL3, ABCA13, AKR1C2, CPT2, NODAL, PDZD2, GRK6, SPARC, TEX14, HPGDS, GUSB, PRKD2, CHST2, KEAP1, NISCH, ALPL, TXNRD3, KLHL7, MLKL, MS4A1, L3MBTL1, ALDH7A1, S100A12, IRAK2, SELENOP, SENP7, CD164, SSR1, RIOK3, NEK8, SMPDL3B, TK1, RNASEH1, LRRN1, MMP14, ACP1, STX1A, NEK3, SOAT1, GRK3, NR2C2, ITGA10, DPP4, FKTN, DDR1, PARP2, FYN, CALM2, CTRC, S1PR4, DLD, SUCNR1, PREP, ANGPT1, IGFBP7, ENPP5, GDF15, CACNA1I, MMP28, LIPC, UGT2B28, FPGS, CCNH, HLA-DRB5, PKD2, TRPC3, SLC6A13, DPP8, TRPM6, CHGB, SERPINI1, PINK1, KCNQ4, MASTL, ST6GAL1, CTSK, SLC67A1, CFH, NCSTN, PHKG2, SLC40A1, SBK1, ADAM10, RORC, NFKBIA, PRSS33, TNFRSF13B, FCRL6, PPP3CA, IFNAR2, NAT1, SERPINE2, GCLC, PTP4A1, FCGR3A, FXYD2, RNPEP, ERP44, SFRP5, POR, ECRG4, LPAR6, LOXL2, ZP3, COL9A2, TECTA, LTB4R2, SPHK1, DYRK2, STK24, PTPRS, CRY2, SV2A, FAM20A, MAP2K1, PDE4B, SLC39A6, CDKL1, RLN2, PSMB7, OLFML2B, CRB2, COL4A2, KCNB1, SENP6, IL17RB, ACP5, GZMB, NOS2, CD86, MGP, CDH13, CD28, MATN2, PIP4K2B, ITGAD, GGPS1, ADORA2B, PRADC1, NEU1, VMO1, CHST10, CCL5, STYK1, CTSA, IFNL1, ITGA9, CYP4F12, P2RY6, PRSS53, SLC6A12, IMPA1, EDN1, CCL4, CDC42BPG, SIRT2, RNASE1, CHST8, CHEK1, PRMT3, CD300LF, FUCA2, VKORC1, ACTN1, IL2RA, CCNA1, JAK1, BMPR1A, CD209, LRRK1, PDE2A, CSNK1G2, FGFR1, LRPAP1, CCR2, FKBP1B, ERN1, PASK, TNF, PLAT, GPR68, CDK2, ALDH1B1, TNK2, PRTN3, CHRNB1, FKBP2, CCR3, PTGDS, FMO5, MBNL1, IGFBP3, DNPEP, CPT1A, MMP17, KLRK1, P4HTM, SNAP23, EPHB4, CDK18, APOA2, COL5A2, TUBG2, CD72, CACNA2D2, IGLL1, SMAD3, EHMT2, CLEC11A, EIF2AK2, PLA2G15, XCR1, NPC1, EPHA1, PDCD4, DOT1L, C4BPB, TUBB, PCSK7, CSNK2A1, SPX, TOP2B, CDC7, FGF9, WFIKKN1, SCGB3A2, SIDT2, PYGL, TESK1, LRP8, KLHL17, NR2C1, SLC9A1, VCP, LGALS3BP, ITGA7, ITPR3, OPN3, NRG1, MRGPRE, GSTM5, CPXM1, SLC29A1, HSD17B14, TNFSF10, RNASET2, ATP2A1, TRPC1, PLBD2, SPEG, BCL2L2, SERPINB9, GP1BA, CACNA1D, HS3ST1, NQO2, PGF, KCNA3, B2M, JAG1, CXCL6, IDO1, MST1, GYPC, C1QB, MAP3K9, RIPK3, VWF, MELTF, TP53, FGFBP3, TGM1, LOXL3, STK3, COCH, CBR1, RNLS, GSTCD, LY96, RIOK2, RAMP1, CD46, PSMG3, LAMA2, EPOR, MAP3K4, GAS6, TNFSF12, GSTA4, ALDH6A1, ABCA2, LATS2, SEMA3A, IL6ST, BRAF, HSPA5, IL17D, DMPK, CCR1, HTT, DEAF1, CTNNB1, CES2, NPPA, OVCH1, OXER1, TXNDC12, ATP2A3, NCR1, FAM3B, MMP24, MAP3K6, CD1A, UTS2, CD82, ATG4B, LEFTY1, PLK3, SSTR3, GSTM4, ITGA2, SLC16A1, CD164L2, SERPINC1, HDAC3, HSPG2, CD84, MAP4K5, CA2, RIOK1, SLC7A7, DPEP2, ATG4C, GNRH1, GPR85, KLRB1, VIM, ADM, SLC5A6, CD274, CTSS, ABL1, PSMB9, CHL1, GPM6A, TNFRSF17, P2RX7, UGT2B17, AOAH, APH1B, TGFBR2, IL6, DKK2, LTBR, VKORC1L1, ADGRL1, SERPING1, EDEM2, SPINT2, HCAR3, FCRL3, SLC47A1, RPS6KB2, ABCC6, PPOX, UGT2B11, MAP3K7, PTK2, HDAC7, TAF1A, CD1C, ALDH4A1, CD58, CYP4B1, ECE1, LMNA, HSP90AB1, CCND3, BCAM, SLC12A7, KCNK13, KCNS1, KLHL21, RLN1, EGF, PDE6B, BMP4, LDHB, GZMH, NCAM1, AGA, CES1, KLHL2, POMC, EXTL2, PLAUR, ADK, NR1H3, FOS, HABP4, ATRN, ACVR1, TGM2, CLU, H3C2, RYK, STK35, ENG, ULK4, PIK3CG, PF4V1, TDP1, ACACB, TNFAIP2, PSMB10, LMTK1, ABCC2, ANG, VDR, PON2, CD38, CCR4, ABCA1, METRN, LTB, DNASE1L3, PTPRN, COL15A1, MPL, VAMP1, P4HA1, BTD, COL19A1, OPN1SW, FCGRT, C4B, CRISPLD2, LPAR2, PIK3R4, DCPS, CPA5, KLHL6, SMG1, FDFT1, RHD, ASGR1, KLKB1, CACNB2, DRD4, NAGA, ADAM28, TUFT1, PDE7A, CLEC3B, ADGRG1, ADAM12, CD3D, ABHD16A, KCNJ11, VSIG2, NDFIP1, RETN, CRIM1, UTP11, EDN3, PTPN22, BCR, USP7, FAAH, GSTO1, MCOLN3, CDK13, PRKG2, CD109, ACVR1B, C4A, BCL2L1, NOTCH4, MAPKAPK5, RPN1, SLC5A10, UCHL3, AKT1, GBA2, ARSA, ABL2, BIRC5, HSPH1, ACP6, PRKD1, HPSE, ATP1A4, MAP2K2, CCRL2, VCAM1, IGFALS, HLA-DRB1, PIGT, TGFBR1, ICOS, TAFA1, PRB3, ITGAM, CD2, COL6A1, MAP2K4, SLC5A3, PXDNL, CNDP1, CD1E, LRRC4, ICMT, DUT, ABCB8, VIPR2, TKT, ADRB2, COLQ, SIGLEC11, PPIL2, CPM, TFRC, GPI, SLPI, GSTT1, ABCC4, P2RY12, SIGLEC9, CLSTN1, TLR1, IL12A, CD47, DNMT1, CYP4F2, CCND2, SIGLEC6, TBK1, AMY2B, PRKCQ, ADAMTS13, CHRNA10, SLC44A1, SPOCK1, MUC1, PPP5C, ADAMTS1, TNFSF13, MAST4, GSTM1, SRM, SGK1, PLEK, SUMF1, TLR6, RPS6KA5, PIM1, COQ8A, KIR3DL2, AMH, HNMT, ITGA5, FSTL1, SGK3, CNGA4, KLHL5, ACACA, ST3GAL3, THBD, DYRK1B, CAPNS1, FPR2, AURKA, CDK17, PSMB3, PRKCA, MKNK1, PIM3, IL18RAP, MGMT, SCD5, ACVR1C, TGFA, GGH, MAP2K5, NR3C1, PIK3R1, PIGF, MGLL, ACP3, PLGLB1, CCL3, IL12RB1, TLR5, IL31RA, ITGAV, CYP17A1, MARK3, THSD1, PSMB4, P2RX1, S1PR3, PTPN12, NETO2, DHRS7B, COL4A4, STAT1, TMED9, VRK2, SOD2, GUCY1A1, FCGR1A, TYMS, NOTCH2, ALOX5AP, TPCN1, SERPINE1, TXNRD2, KLHL8, ACLY, RAD51, APEX1, MGST1, H4C5, MMP9, HRH4, CD300E, PPIF, CD93, STKLD1, CDK11B, GZMK, NRXN1, TUBE1, THBS3, KDSR, ALCAM, TNK1, IL32, XCL1, HEXA, WNT10B, CDKL3, CDK9, H3-3B, GPR75, SERPINB10, SRD5A1, PRF1, IGF2, PIK3C3, CYTL1, SEMG1, TRPV6, P3H1, CSF3R, NBL1, CDH1, HMGCR, RAF1, SERPINB1, MAP3K14, SLC12A1, MMP25, IGLL5, HDAC1, CHST12, FPR1, TPSAB1, MATK, EGLN2, SLC7A8, EP300, B4GALT1, WDR5, GPR17, IMPA2, CHRNA2, FAT4, NCOA3, KCNJ12, NR1I2, NLRP3, TPBG, CSK, MSLN, KLHL32, CRISP3, ITGAX, ECM1, GPR65, CCL23, SLC29A3, NEK11, KCNA2, HRAS, FN1, CHI3L2, MAPK1, KLHL24, CNTNAP3, KCNMA1, OVGP1, SFRP1, PAK2, PTPRB, SLC41A2, DNAJB11, CD44, APH1A, GRK5, CACNA2D4, MGST2, AMD1, ST3GAL2, PHKG1, DKK3, RTN4RL1, HSD17B1, DHRS12, IGSF8, KDM1A, CASP1, GPR20, REV3L, KLRC1, FCRLA, HLA-DOB, RTN3, IL11RA, YES1, HSPB1, EIF2AK3, FLRT1, TAC4, IGFBP4, PRKAA1, PTH2R, AKR1C1, AGER, CILP, BRSK1, MAPK9, PARP4, CTDSP1, OXSR1, HLA-DPA1, S1PR1, MKNK2, PDE9A, HTR3A, HLA-DPB1, SEMA3C, IFITM1, PDE6C, PRPF4, HLA-B, CAPN2, MAN2B1, HSD17B11, HYAL3, IL1R2, TNFRSF4, FCGR2A, DYRK1A, GPR160, RPS6KA1, SECTM1, ADAMTS17, FKBP7, IL34, CTSZ, TLR2, CELSR3, NTNG1, LIMK2, TGM3, PDE1B, EPHX2, RSPO4, QPCT, EFTUD2, CD101, TNFRSF13C, MAP3K5, LILRB1, COL24A1, SERPINB2, LRG1, CLK4, MAP3K2, SEMA6B, NAMPT, FKBP11, EPHB2, PSMA6, STK39, TEX101, CPAMD8, RTN4R, ITPR2, PTPRF, PTPN1, UPP1, C5AR1, IGF1R, MAN1B1, PSMB6, TRPM7, BPHL, KLHL3, TRPC6, MINK1, CAMK1D, SARAF, TPSD1, H1-0, MAG, NOTCH1, COL1A1, PTPRJ, PSMB8, TNKS2, AKR1C3, DST, LILRB2, FBLN5, NFKB1, C1QTNF6, SLC5A2, COL23A1, CD3E, LTF, CHI3L1, CD302, BST1, STK33, CETP, ALOX15B, CD68, PDGFC, CTSC, LMTK3, OLR1, CCR7, SMPD1, TPP1, GIPR, BTLA, C8G, CXCL5, GALK1, SAMD1, AGRP, DPP7, EFNA5, CD59, ADAMTS10, CD55, LYZ, TNFRSF10B, ADAMTS6, FAM3C, HPX, MAPK13, ENTPD6, MERTK, SIRPA, PGLYRP1, CHEK2, ADAM23, GP9, TRPV3, KHK, CYP2E1, SIAE, ADAMTSL4, AGGF1, CD53, PTPRC, HP, FGFR4, ASIC1, TCN2, SLC5A11, TNFRSF25, GYPE, PDE6G, FCGBP, C4BPA, PIK3IP1, CCL2, TMIGD2, CCL3L3, GLO1, KCNK17, CBLN3, WEE1, TAC3, ITGB7, VSTM1, GRIK3, SCN8A, KLK14, SLC11A2, PPARD, MAPKAPK3, GRIK4, NOD2, CLCN3, PSMA2, MSR1, NEK4, TNXB, GBA1, NENF, THRA, GUCY2D, WNT3, HNRNPA1, LGR4, METAP1, ACVRL1, BRCA1, STK17A, CHID1, KLRD1, SLC22A3, HTR6, ARSG, PLOD1, BRD3, IL17RA, PDGFB, LPAR5, RECQL, CYP2D6, CYP2S1, CASP6, FCGR2B, VEGFB, NUP62, KCNJ2, TRPM4, PZP, KLHL20, LMCD1, POGLUT1, ABHD12, CMKLR1, CATSPER2, LTBP3, ANXA2, TIMP3, ORM2, MAPKAPK2, TSG101, CTSG, RNASE2, SLC22A31, KCNK7, DAGLA, CD180, GANC, NGFR, GGT5, PTP4A2, PRKCZ, LGALS3, EVI2B, ICAM2, H1-2, FCN1, CDH2, ADAMTS2, TNFRSF1A, MAP3K12, LILRA6, KARS1, HDAC4, GLUL, LGALS9, PCOLCE, GPX7, DNMT3A, NECTIN3, BACE1, PSMB5, H3C6, CR2, KCNG2, CAPZA2, PAK4, LRRK2, KLHL33, DUSP3, PTGDR2, LEAP2, BIRC2, KIR3DL1, NTN1, SCN3A, PRKG1, HFE, PPID, CCNB1, CDC42BPB, SLC18A2, FURIN, VAMP2, STAT5B, NR1D2, NR4A2, ACTN4, CDK14, TYMP, CXCL10, KAT2B, CFD, PRG4, TPMT, TNFAIP6, KCNG1, LCN8, LACTB, TNFRSF1B, SLC29A2, SMPDL3A, PCSK5, IL15RA, ITK, PLD1, ERBB2, CDC25A, IGF2R, PLAA, CD151, GRN, CD96, ZAP70, HMOX1, SLK, GRIN2D, ALB, INSL3, DHRS13, FGF2, LGR6, SLC6A19, LYN, TIE1, GPNMB, MOK, CD37, CD63, FBLN7, LIPH, NR3C2, LILRA2, CGREF1, SLAMF1, LY9, GPR161, RRM2B, IL16, UCHL1, IFNGR1, GPR18, MAPK6, SYT15, SIK3, SULT1B1, CHST11, TNFSF13B, CNR2, GSTP1, ALDH3A2, GLB1, TOR2A, UBE2N, MAST3, PHOSPHO1, TUB, SIGLEC10, DBH, BCL2, ITGA3, GSR, KCNC4, FZD3, SEMA4D, AXL, TMED1, PSMA4, CYP4V2, LEP, GART, SLC22A17, ENGASE, APOM, NOD1, COPA, NEK1, CDK5R1, PROS1, H4C16, LEPR, TXN, NAGLU, GSTM2, KLRC2, SLAMF8, COL26A1, LIPA, KDM1B, ALDH1A2, TNFRSF11A, PPM1B, CCND1, EIF4A1, KL, TMEM123, TGFBI, MAPK7, PARP3, DNMT3B, ADGRE2, COL17A1, ESAM, RPS6KB1, CDK11A, RELA, THNSL2, TRPV5, IFNGR2, CCDC3, KCNH8, BRD2, CD160, MAPK14, HTR3B, TGFB3, TTN, FASLG, PTK6, MBTPS1, CD27, C2, KCNE1, CNR1, TUBB6, SDC4, FNTB, CORIN, GYPB, PDIA6, FSTL4, PLSCR1, PLD2, GDF7, IL2RB, NAALAD2, ALDH2, TSPO, GALE, IARS1, RGS12, BMP2, GPD2, ITIH3, IL27, LAD1, RPS6KA2, KDM4A, RXRA, PNMT, ALDH3B1, PIP5K1C, UBA2, WNK1, ITGAE, PTGDR, TRPV4, SLC15A2, CD6, PRR29, SPP1, SGSH, CD300C, WNT16, PRKD3, OPRL1, KLK1, SNRK, GABRD, ADGRG3, LILRA5, DHODH, CDK12, CRTAM, SCN5A, NR1I3, PDE7B, STAT3, CD81, MAP4K1, TLR10, ELANE, EPHB3, NR2F6, CALM1, OLFML1, CPQ, ADORA1, PLK2, RHCE, DHRS7, FFAR3, SYK, PLXNC1, IGFBP6, HSD17B3, KBTBD7, KIR2DL4, PSENEN, GPR153, VAMP8, LSS, IL40, HDAC10, PRNP, ABCB1, HBEGF, JAK2, BCAT1, KLHL29, PRR4, CYP4F22, IL1RN, SPACA3, MUC16, CASP8, IL1RAP, STIM2, STK32B, ESR2, SMN2, BMP8B, ABCG2, PDE5A, PRSS36, LGALS1, PSEN1, CD300A, EPHB6, PKN1, ITGAL, PPIE, PRP4K, SIRPB1, WNT7A, MYO3B, ULK1, COL4A1, EGLN1, STK38L, TGFBR3, PDGFD, TEK, ATP1B1, ABCC5, CYB5D2, TRPM2, AHR, BPNT1, GAA, TM4SF1, S100A13, PKD2L2, BLK, ALDH5A1, TRPV1, TFF3, EPDR1, VRK1, ACP2, ME1, GSK3B, EPAS1, TNFRSF18, PDE8A, TNFRSF8, FAM20C, CXCL8, RBBP9, TRAP1, WNT11, CSNK1G1, CD7, LTA, LCAT, ULBP2, SLC2A5, NR1D1, GDF11, ERP29, PROCR, ADORA2A, ATP2C1, RASGRP3, SCNN1A, PDK1, LY75, GPR83, GSN, PRSS1, METAP2, GPX4, TNFRSF19, TACR2, FKBP9, BCL2A1, ACVR2B, INSR, LAMA5, IRAK4, THRB, CCL25, COL4A3, SCN2B, DEFA4, SLC27A1, ST14, FER, HSD3B7, JUN, DCK, ADA2, PLTP, SF3B3, PRSS3, HLA-C, NCR3, ENC1, MMP19, EMC10, LIPM, GZMM, EIF2AK4, AKT3, MAK, CA4, ST3GAL1, TNKS, ADA, TWSG1, TTK, PSAP, IL33R, XCL2, KBTBD8, PDE6D, IL10RA, CXCL9, LILRB4, PVR, GSTO2, SCN9A, ISG15, SCN4A, DERL1, PIK3C2B, PSMB1, CD200, ATP2B2, DAG1, USP47, CYP4F3, PRKAB1, NAAA, ITGB1, FKBP1A, CPT1B, GMNN, MYDGF, TBXA2R, FBN2, SLAMF6, VASH1

Column: 12931_2024_2848_MOESM1_ESM.xlsx-Table_S7-Table_S7_The_result_of_colocalization_analysis
Genes (82): CPT2, SPINK2, ABCA2, THBS1, CCL28, PDK1, CCR3, EHMT2, ALOX15B, GBA2, TNFRSF11A, FGFR2, MAP4K5, TGFBR3, NCR3, DPEP2, CASP3, LPL, SPARC, RECQL, KLRC2, STK36, GPX2, CDC42BPB, TCN1, C4A, HKDC1, DCPS, IL18R1, ALPL, SERPING1, DHFR, CORIN, GHRL, ADAMTS6, CD226, MAP3K5, PDE7A, CLEC10A, JAG1, IL7, MPZL3, TNFRSF4, DPP9, HAGH, MASTL, EIF2AK2, LACTB, RCE1, CILP, PASK, FSTL1, LY86, RNLS, ITIH2, CDH1, CDC7, FASN, SIRPB1, LNPEP, TM4SF1, CD300LD, NDFIP1, CTSF, KBTBD11, MCHR1, TNXB, DAGLA, MAP2K1, PTPN2, POR, HLA-DRB5, HPGD, IL33R, IK, FCGR2C, MAN1B1, IL1RN, PPIF, H1-0, H4C12, CXCL16
